Paper: PMC3169944
Source: Rummagene, which extracts columns of genes from supplementary tables. Genes are given as human symbols even where the study used another organism, and not in the table's order.

Column: aabc-2-023.nxml--Gene
Genes (9): AR, ATXN10, CCN5, DMPK, EGFR, FMR1, FXN, HTT, PABPN1
